Paper: PMC9780266
Source: Rummagene, which extracts columns of genes from supplementary tables. Genes are given as human symbols even where the study used another organism, and not in the table's order.

Column: DataSheet1.CSV--Symbol
Caption: Click here for additional data file
Genes (111): VDAC2, CA9, NFE2L2, HSF1, NQO1, PANX1, PEBP1, TNFAIP3, PROM2, CD44, MUC1, IDH1, PHKG2, ALOXE3, TP63, BAP1, TMBIM4, AIFM2, CS, DPP4, ATM, EGFR, CAV1, ZEB1, SLC7A11, LAMP2, ABCC1, ALOX5, CISD1, PTGS2, CBS, ACSL4, SOCS1, CDKN1A, G6PD, ZFP36, EGLN2, SCD, TF, ELAVL1, FADS2, PGD, ATF3, NCOA4, YY1AP1, GPX4, SLC1A5, AKR1C1, PML, CDKN2A, PRKAA2, ALOX15B, ALOX12, ATP5MC3, PRDX6, MT1G, IFNG, IREB2, NF2, SRC, GCH1, HMOX1, BECN1, TGFBR1, HSPB1, NOX4, ACSL3, MAPK1, SLC40A1, ACVR1B, CISD2, TP53, MIOX, NFS1, AKR1C2, CHAC1, ATF4, RPL8, PRKAA1, GOT1, STAT3, AKR1C3, SQSTM1, ALOX12B, ATG5, ISCU, ACSF2, CHMP5, BMAL1, MYB, KEAP1, BRD4, SAT1, SESN2, CHMP6, ATG7, RB1, FTH1, ALOX15, HSPA5, CDO1, FH, MAPK3, MTDH, HELLS, ANO6, EMC2, HIF1A, OTUB1, LONP1, HMGB1

Column: DataSheet1.CSV--HGNC_ID
Caption: Click here for additional data file
Genes (112): AKR1C1, LONP1, SQSTM1, CD44, PEBP1, MAPK3, MT1G, BMAL1, SLC7A11, CA9, NF2, SCD, AKR1C3, PGD, TMBIM4, ANO6, VDAC2, ELAVL1, ACVR1B, BECN1, CHMP5, TNFAIP3, AKR1C2, CISD1, RB1, CDKN1A, GCH1, GPX4, CHMP6, TP63, PRDX6, OTUB1, MUC1, PANX1, BAP1, ZEB1, MAPK1, SESN2, CAV1, GOT1, ATF4, IREB2, ALOX12, ALOXE3, MYB, HSPA5, HELLS, PRKAA1, MIOX, AIFM2, IDH1, HSPB1, EGFR, CDKN2A, ATG5, FTH1, TP53, G6PD, ACSF2, ZFP36, ATM, BRD4, ISCU, ABCC1, ALOX15, STAT3, SOCS1, FADS2, EMC2, ALOX5, CDO1, NOX4, ATP5MC3, PML, EGLN2, HIF1A, TGFBR1, CHAC1, PHKG2, ACSL3, PTGS2, SRC, ACSL4, RPL8, PRKAA2, ALOX12B, HMOX1, LAMP2, SAT1, CISD2, FH, HMGB1, NFE2L2, MTDH, PROM2, TF, SLC40A1, CS, IFNG, NQO1, TAFAZZIN, HSF1, YY1AP1, KEAP1, CBS, DPP4, NCOA4, ALOX15B, ATF3, NFS1, ATG7, SLC1A5

Column: DataSheet2.CSV--x
Caption: Click here for additional data file
Genes (78): CD160, HLA-C, PDCD1, HLA-DOA, TNFRSF14, CEACAM1, LAG3, LGALS9, KIR2DS2, CD70, HLA-E, KIR3DS1, ADORA2A, HLA-B, CD96, CD276, CD47, HLA-DRB1, BTN3A1, TNFSF18, TDO2, VTCN1, HLA-DMA, KIR2DL3, HLA-DRA, PVR, HLA-DRB4, KIR3DL2, TNFRSF9, CD226, HLA-A, KIR2DS1, KIR2DS3, IDO1, TNFSF9, TNFSF4, VSIR, CD40, CD274, KIR3DL3, BTNL3, KIR2DL2, KIR2DS5, CD80, TIGIT, ICOSLG, KIR2DL4, CD27, KIR2DL1, HAVCR2, HLA-G, CD40LG, BTNL9, CTLA4, HLA-DRB3, HLA-DPB1, CD86, HLA-DMB, BTN2A1, HLA-DRB5, CD28, PDCD1LG2, TNFRSF18, HLA-DQB1, KIR3DL1, KIR2DL5B, BTN2A2, BTLA, SIRPA, HLA-DQA1, HLA-F, TNFSF14, KIR2DL5A, ICOS, HLA-DOB, CD209, TNFRSF4, HLA-DPA1

Column: DataSheet3.CSV--Gene_name
Caption: Click here for additional data file
Genes (106): ATG5, MIOX, BAP1, AKR1C3, G6PD, AIFM2, CDKN2A, IREB2, TF, ALOXE3, ATF3, MYB, BMAL1, GCH1, PRKAA2, PEBP1, CBS, CDKN1A, BRD4, PHKG2, LONP1, STAT3, SOCS1, ACVR1B, BECN1, HIF1A, ATP5MC3, PRDX6, EGLN2, OTUB1, NF2, ATG7, NCOA4, ZFP36, HMGB1, ATM, SQSTM1, GPX4, KEAP1, RB1, ZEB1, ALOX5, CA9, IDH1, SLC1A5, CD44, PROM2, ALOX15, PML, CDO1, NQO1, LAMP2, NFE2L2, ACSL3, FH, HSPB1, SRC, PRKAA1, GOT1, FADS2, ELAVL1, SCD, ACSL4, HSF1, DPP4, TP63, FTH1, NFS1, CHMP6, EGFR, CHMP5, ALOX12, AKR1C1, CISD2, HSPA5, ALOX15B, ACSF2, SAT1, MT1G, ABCC1, ATF4, IFNG, TNFAIP3, SLC7A11, NOX4, HELLS, MTDH, CHAC1, ANO6, MAPK1, MUC1, CISD1, PANX1, SESN2, ISCU, MAPK3, ALOX12B, TGFBR1, CS, CAV1, SLC40A1, EMC2, PGD, TMBIM4, YY1AP1, RPL8
